Paper: PMC9396248 (part 3 of 5)
Gene lists read by software from the paper's tables and supplementary files (Rummagene). Names were converted to human gene symbols, whatever the organism studied; row order is not kept.

Column: LSA-2022-01442_TableS4.xlsx-topic_DGE-Gene
Genes (1210): ABCC1 ABCE1 ABHD17A ABLIM1 ABR ABTB3 ACAP1 ACAP2 ACLY ACOT13 ACOT7 ACOX1 ACP1 ACP5 ACRBP ACSL5 ACTB ACTG1 ACTN4 ACTR2 ADCY7 ADGRG1 AGO2 AHI1 AHR AHSA1 AICDA AKAP5 AKAP9 AKNA ALDH3A2 AMZ2 ANGEL2 ANKRD12 ANKRD49 ANXA2 ANXA5 AOAH AP2B1 AP3B1 APMAP APOBEC3B APRT ARF4 ARF6 ARFGAP3 ARFGEF1 ARHGAP17 ARHGAP18 ARHGAP25 ARHGDIB ARID5B ARIH2 ARL4C ARL5A ARPC1B ARPC2 ARPC3 ARPC4 ARPC5L ARRB2 ARRDC3 ATAD5 ATF3 ATF6 ATG3 ATOX1 ATP1A1 ATP2A3 ATP5F1A ATP5F1E ATP5MC1 ATP5MC2 ATP5MC3 ATP5PB ATP6V0B ATP6V0C ATP6V1E1 ATP6V1F ATXN10 B2M B3GNT7 B4GALT1 BATF BATF3 BAZ1A BCAP29 BCL10 BCL2A1 BCL3 BET1 BHLHE40 BIRC3 BIRC5 BIRC6 BMF BPTF BRI3 BRK1 BRMS1 BSPRY BST2 BTF3 BTF3L4 BTG1 BTG2 BUB3 BUD23 BZW1 C11orf58 C12orf57 C14orf119 C18orf32 C1orf21 C1orf74 C21orf91 C6orf62 CA2 CACYBP CALM1 CALR CAMK4 CANX CAP1 CAPG CAPZA1 CAPZA2 CAPZB CASP7 CBLB CCDC174 CCDC50 CCL3L1 CCL5 CCND2 CCNG2 CCNI CCNY CCR7 CCR9 CCRL2 CCSAP CCT2 CCT3 CCT4 CCT5 CCT7 CCT8 CD101 CD109 CD1D CD2 CD200R1 CD244 CD247 CD37 CD38 CD3D CD3E CD3G CD40LG CD44 CD47 CD5 CD52 CD53 CD63 CD69 CD74 CD79B CD81 CD83 CD84 CD86 CD8A CD8B CD96 CD99 CDC26 CDCA8 CDH17 CDIP1 CDK2AP1 CDK2AP2 CDKL2 CDV3 CENPE CENPF CEP44 CFDP1 CFL1 CFLAR CGGBP1 CHD1 CHD7 CHMP1A CHMP5 CHORDC1 CHSY1 CIRBP CISH CITED2 CKS1B CKS2 CLCN3 CLINT1 CMIP CMPK2 CNBP CNDP2 CNN2 CNOT1 CNOT11 CNOT4 CNPY2 COMMD2 COMMD4 COPB1 COQ10B CORO1A CORO1C COTL1 COX17 COX4I1 COX5B COX6A1 COX6C COX7A2 COX7A2L COX7C COX8A COXFA4L3 CPD CPNE2 CPPED1 CPT1A CREBZF CRELD2 CREM CRTAM CSE1L CSF2 CSK CSRP1 CST7 CSTB CTCF CTNNB1 CTSA CTSC CTSH CTSW CUL3 CUL5 CUX1 CWC27 CXCL10 CXCL2 CXCL8 CXCR4 CYB5B CYBA CYBC1 CYCS CYFIP2 CYP51A1 CYRIA CYRIB CYTH4 CYTIP CZIB DAD1 DAPK2 DAXX DAZAP2 DBI DCTN2 DCXR DDIT4 DDOST DDT DDX39A DDX3X DDX42 DDX5 DDX6 DENND5A DHRS3 DHX58 DIS3L2 DNAJA1 DNAJB1 DNAJB2 DNAJB9 DNAJC2 DNAJC3 DNASE1L1 DNTTIP2 DOCK10 DOCK11 DOCK8 DUSP1 DUSP2 DUSP22 DUSP4 DUSP5 DUT DYNLL1 DYNLL2 ECHS1 EEF1B2 EEF1D EEF2 EGLN3 EIF1 EIF1AX EIF1B EIF2S2 EIF3D EIF3E EIF3H EIF3I EIF3J EIF3K EIF3L EIF4A1 EIF4A2 EIF4A3 EIF4B EIF4G2 EIPR1 ELF1 ELK1 ELK3 ELL2 ELOA ELOC ELOVL1 EMB EMC8 ENTPD1 ENTPD6 EPB41 EPHB6 EPSTI1 ERAP2 ERBIN ERG28 ERH ERMP1 ESD ETF1 EVI2B EVL EXOC1 EXOC4 EXOSC9 EZR F2R FABP3 FABP6 FABP7 FAF2 FAM185A FAR2 FASLG FAXDC2 FBL FBXO25 FCER1A FCER1G FCGRT FES FGD4 FGR FKBP11 FKBP4 FLT3LG FMNL1 FMR1 FNDC3A FNIP2 FOS FOSL2 FOXS1 FRMD4B FSCN1 FTL FUCA2 FUNDC1 FUNDC2 FURIN FUS FUT8 FXR1 GABARAP GADD45A GALNT7 GAPDH GATA3 GCC2 GCNT1 GCSAM GCSAML GDI1 GHITM GLA GLIPR2 GLS GLT8D2 GLUD1 GNA13 GNA15 GNAI3 GNB2 GNG11 GNG2 GNLY GOLGA4 GOLM1 GPCPD1 GPR171 GPR18 GPR183 GPR82 GPRC5D GPSM3 GPX1 GPX4 GRB2 GSE1 GSTA4 GTF2F1 GUK1 GZMB H1-3 H2AC4 H2AZ1 H2AZ2 H3-3A H3-3B HAGH HBS1L HCLS1 HCST HDGFL3 HELZ HERC5 HERC6 HERPUD1 HES1 HES4 HINT1 HINT3 HLA-DRA HM13 HMCES HMGB2 HMGN2 HMGN3 HMGN4 HMMR HNRNPC HNRNPDL HNRNPH3 HNRNPK HNRNPLL HNRNPM HPF1 HSBP1 HSD11B1L HSD17B10 HSD17B4 HSP90AA1 HSP90AB1 HSPA13 HSPA4 HSPA5 HSPA8 HSPB1 HSPD1 HSPE1 HSPH1 HYOU1 HYPK IAH1 ICAM1 ICOS ID2 IDH2 IFI30 IFI44L IFI6 IFITM3 IFNG IFNGR1 IFRD1 IGF2R IKZF3 IL17A IL17F IL18R1 IL21R IL22 IL23R IL26 IL2RA IL2RB IL4R IL7R ILF2 ILK ILKAP INPP1 INPP4B INSIG1 INTS11 IRF1 IRF2BP2 ISCU ISG15 ITGA4 ITGAE ITGAL ITGB1 ITGB1BP1 ITGB7 ITM2B ITM2C ITPKB ITPR2 IVNS1ABP IWS1 IZUMO4 JAK1 JAML JARID2 JCHAIN JKAMP KARS1 KAT6B KDELR1 KDM2B KDM6B KIAA0040 KIFC1 KIT KLRB1 KLRK1 KPNA2 KXD1 LAG3 LAP3 LAPTM4A LAPTM4B LAPTM5 LASP1 LAT LAT2 LAX1 LCK LCP1 LGALS1 LGALS3BP LGMN LIMD2 LITAF LMBR1 LMF1 LMNB1 LMO4 LNPEP LONRF2 LPAR6 LRCH1 LRRC47 LSP1 LTA LTAP1 LTB LXN LY96 LYSMD3 LZTFL1 M6PR MACO1 MAD2L1 MAD2L2 MAF MANF MAP1LC3A MAP2K2 MAP2K7 MAP3K8 MAP4K1 MAP7D1 MAT2A MATK MAX MBD2 MBNL1 MCL1 MCM4 MDFIC MED31 MFAP5 MGMT MGST1 MIB1 MIEN1 MIF MIS18BP1 MISP3 MKKS MLLT6 MPC2 MPG MPV17L2 MRPL11 MRPL12 MRPL35 MRPL39 MRPL55 MRPL58 MRRF MRTO4 MSMO1 MSN MT-ATP6 MT-CO1 MT-CO2 MT-CO3 MT-CYB MT-ND1 MT-ND2 MT-ND3 MT-ND4 MT-ND4L MT-ND5 MTDH MX1 MX2 MYD88 MYG1 MYO5A MYO9B MYSM1 NAA20 NAA40 NAF1 NAP1L1 NAP1L4 NAPEPLD NAPSA NBL1 NCALD NCBP2 NCK2 NCOA1 NCOA7 NCOR1 NDFIP1 NDFIP2 NDUFA13 NDUFA6 NDUFB6 NDUFB7 NDUFB8 NDUFC1 NDUFS5 NDUFS6 NDUFV2 NEK1 NELFE NFE2L1 NFKB1 NFKBIA NFKBIB NFKBIZ NHERF1 NIBAN1 NICOL1 NKG7 NLRC3 NME2 NMI NOB1 NOL7 NOLC1 NOP10 NOP53 NOP58 NOTCH1 NPM1 NPM3 NPPC NR4A1 NR4A2 NR4A3 NSD1 NSMAF NTS NUB1 NUCKS1 NUCLEOLIN NUDC NUDCD2 NXT1 NXT2 OAZ1 OTUD5 OTULIN OXA1L OXCT1 P2RY10 P2RY14 PABPC1 PAIP2 PAK1IP1 PARP12 PARP14 PARP8 PARP9 PCBD2 PCBP2 PCLAF PCMT1 PCNA PCSK1N PDCD4 PDE4B PDE4D PDGFA PDIA3 PDIA4 PDIA6 PELI1 PFN1 PGK1 PIGC PIK3R1 PIM1 PIM2 PITPNM2 PKIB PKM PLAC8 PLAGL1 PLK3 PLS1 PLSCR3 PLVAP PMAIP1 PNISR PNN PNPLA6 PNRC1 POLR1D POLR2B POLR2E POLR2K POMP PPCDC PPCS PPIB PPID PPIH PPM1A PPP1CC PPP1R12C PPP1R15A PPP1R18 PPP2R1B PPP4R3A PRDM1 PRDX2 PRDX4 PRDX6 PRF1 PRKACB PRKAR1A PRKD3 PRMT1 PRPS1 PRR5 PSENEN PSMA3 PSMA4 PSMA6 PSMA7 PSMB1 PSMB2 PSMB4 PSMC2 PSME1 PSPC1 PTBP3 PTGER4 PTGES3 PTK2B PTMA PTP4A2 PTP4A3 PTPN12 PTPN18 PTPN22 PTPN4 PTPN6 PTPN7 PTPRC PTPRCAP PUM2 PVRIG RAB19 RAB21 RAB27A RAB2A RAB32 RAB5A RAB5C RAB8A RAC1 RAC2 RACK1 RALA RAN RANBP1 RAP1A RAP1B RASA1 RASGEF1A RASGRP1 RASL11A RASSF4 RB1 RBCK1 RBL2 RBM14 RBM42 RBM8A RBMS1 RBMX RBX1 RDX REEP5 REL RESF1 REV1 RFX1 RGCC RGS1 RGS16 RGS18 RGS2 RGS9 RHEB RHOA RIN3 RIPK1 RIT1 RNF125 RORA RORC RPA3 RPIA RPL10 RPL10A RPL11 RPL17-C18orf32 RPL22 RPL23 RPL26 RPL27 RPL3 RPL34 RPL35 RPL36AL RPL37 RPL39 RPL5 RPL6 RPL7 RPL7A RPL9 RPLP0 RPLP2 RPS10-NUDT3 RPS11 RPS12 RPS13 RPS14 RPS15 RPS16 RPS17 RPS18 RPS20 RPS21 RPS23 RPS26 RPS27 RPS3A RPS4X RPS5 RPS6 RPS6KA1 RPS6KA3 RPS9 RPSA RPUSD3 RRBP1 RRP15 RRP8 RSAD2 RSBN1L RSRC2 RTRAF S100A10 S100A11 S100A4 S100A6 SAMD3 SAMD9 SAMM50 SAMSN1 SARAF SASH3 SAT1 SBNO1 SCARB2 SCG5 SCIN SDCCAG8 SDF2L1 SDF4 SDHB SEC11A SEC11C SEC61B SEC61G SEC62 SEC63 SELENOF SELENOS SELENOT SELL SEMA4A SERBP1 SERHL2 SERP1 SERPINB1 SERPINB9 SERPINF1 SERTAD1 SESN1 SETD3 SF3B5 SF3B6 SFSWAP SFT2D1 SGO2 SH2D1A SH2D2A SH3BGRL SH3BGRL3 SH3BP2 SIAH2 SIT1 SIVA1 SKAP1 SKAP2 SKP1 SLA SLA2 SLC11A2 SLC25A3 SLC25A5 SLC25A6 SLC35B1 SLC75A1 SLK SMARCA5 SMC2 SMC3 SMC4 SMCHD1 SMIM19 SMIM20 SMIM3 SMPD1 SMPDL3A SMURF2 SNRK SNRPA1 SNRPD1 SNRPD3 SNRPE SNRPF SNTB2 SNU13 SNX10 SNX2 SNX3 SNX6 SOCS4 SOD1 SON SORT1 SP4 SPAG8 SPAG9 SPC24 SPCS1 SPCS3 SPG21 SPHK1 SPOCK2 SPTSSA SQLE SQSTM1 SRGN SRI SRP14 SRRM1 SRRM2 SRSF11 SRSF2 SRSF5 SRSF6 SRSF7 SS18L2 SSB SSBP3 SSH1 SSR1 SSR2 SSR3 SSR4 ST6GAL1 ST6GALNAC4 STARD4 STAT1 STAT2 STIP1 STK25 STK4 STMN1 STT3B STUB1 STX11 SUMO1 SUMO2 SURF4 SUSD3 SUSD6 SV2C SYK SYS1 SYVN1 TAC3 TAF11 TAF1D TAF7 TALDO1 TAPBPL TBC1D10C TBCA TBX21 TBXAS1 TCF7 TCP1 TENT5C TES TESC TESK2 TGFB1 TGFB3 TGIF2-RAB5IF THAP11 TIMM13 TIMP1 TK1 TKT TLE1 TLE4 TLE5 TLN1 TM2D2 TMBIM6 TMED5 TMED7 TMED9 TMEM106B TMEM123 TMEM50A TMEM59 TMEM60 TMEM71 TMIGD2 TMSB10 TNF TNFAIP3 TNFAIP8 TNFRSF1B TNFRSF6B TNFRSF9 TNFSF10 TNFSF13B TNIP1 TNRC6C TOMM7 TOP2A TOR4A TP53 TP53INP1 TPD52L2 TPM3 TPM4 TPP1 TPT1 TPX2 TRAF1 TRAF4 TRAM1 TRAT1 TRIB2 TRIM56 TRMT10C TRMT112 TRPC4AP TRPV2 TSC22D3 TSPAN14 TSPO TSR3 TTC3 TTC31 TTF2 TTLL12 TTYH1 TTYH3 TUBA1B TUBA4A TUBB TUBB2B TUBB4B TUT7 TWF2 TXNDC17 TYMS TYROBP UBAC2 UBAP2L UBB UBC UBE2A UBE2C UBE2D3 UBE2L6 UBL3 UBP1 UBQLN2 UBXN1 UBXN11 UCHL1 UFM1 UQCC2 UQCC3 UQCC4 UQCC6 UQCR10 UQCRC1 UQCRQ USP48 USP7 VAMP5 VAMP8 VAPB VASP VIM VMA22 VMP1 VPS25 VPS26C VPS36 VTI1B WBP2 WDR1 WSB1 XBP1 XCL1 YIF1A YWHAH YWHAQ ZAP70 ZBTB16 ZBTB38 ZBTB44 ZC3H12A ZCCHC9 ZFAND2A ZFAND5 ZFC3H1 ZFP36 ZFP36L1 ZFP36L2 ZNF277 ZNF70 ZNFX1 ZNRF1 ZRANB2

Column: LSA-2022-01442_TableS4.xlsx-multidim_DGE-gene
Genes (605): ABI1 ACAT2 ACOT7 ACP5 ACTB ACTG1 ACTG2 ADAM12 ADGRE5 ADGRG1 ADGRL2 AGO2 AHI1 AHSA1 AICDA AKAP5 ANKFY1 ANXA2 AOAH APOBEC3B AQP3 ARAP2 ARFGAP3 ARHGDIB ARID5B ARL4C ARPC2 ARPC5 ATF5 ATP23 ATP2B4 ATP5MC3 B2M B3GNT2 B4GALT1 BAMBI BATF3 BAZ2B BCAP31 BCL2A1 BHLHE40 BICC1 BIRC3 BST2 BTF3 BTG1 BZW1 C11orf58 C18orf32 C1orf21 CA2 CACYBP CALD1 CANX CAP1 CBLB CCL3L1 CCL5 CCR7 CCR9 CCRL2 CCSAP CCT2 CCT3 CCT4 CCT5 CCT7 CD109 CD200R1 CD244 CD247 CD37 CD38 CD3D CD3E CD3G CD40LG CD44 CD5 CD52 CD63 CD69 CD72 CD74 CD81 CD83 CD96 CD99 CDH17 CDK14 CDK2AP2 CENPF CFL1 CHIC2 CHORDC1 CKS2 CLINT1 CMSS1 CMTM3 CNPY2 COQ10B CORO1B CORO1C COTL1 COX16 COX17 COX5B COX7A2L COXFA4L3 CPPED1 CPT1A CREM CRTAM CSF2 CSRP1 CSTB CTSW CUEDC2 CXCL10 CXCL2 CXCL8 CXCR4 CYCS CYSLTR1 CYTH1 DDIT4 DDX5 DECR1 DEGS1 DENND2D DNAJA1 DNAJB1 DPP4 DUSP2 DUSP4 DYNLL1 ECHS1 ECM1 EEF1B2 EEF2 EGLN3 EIF1 EIF2A EIF3D EIF3E EIF3H EIF3I EIF3L EIF4A1 ELF1 ELL2 ELOA ENG ENTPD1 ENTPD5 EPGN EPHA4 EPSTI1 ERP44 ETF1 EVI2B EVL F2R F2RL1 FAH FASTKD4 FBXO25 FCER1A FCER1G FES FGR FKBP11 FLT3LG FMNL3 FOS FOSL2 FRMD4B FSCN1 FUCA2 FURIN FUS FUT8 G3BP1 GADD45A GALNT7 GATA3 GCNT1 GCSAM GCSAML GDI1 GEM GLA GLIPR1 GLIPR2 GLT8D2 GNA15 GNG11 GNLY GOLM1 GPCPD1 GPR183 GPR82 GPRC5D GPX1 GZMB H3-3B HCST HELZ HIF1A HIKESHI HINT3 HLA-DRA HM13 HMGN3 HS3ST1 HSD11B1L HSP90AA1 HSP90AB1 HSPA4 HSPA5 HSPA8 HSPB1 HSPD1 HSPE1 HSPH1 ICAM1 ICOS ID2 IDH2 IFI6 IFIT1 IFIT5 IFITM3 IFNG IFNGR1 IFNGR2 IFRD1 IFT88 IKZF3 IL17A IL17F IL18R1 IL1R1 IL22 IL23R IL26 IL2RA IL2RB IL4R IL7R ILF2 INPP4B ISG15 ISG20 ITGA4 ITGAE JAK1 JAML KDM6B KIT KLF10 KLF3 KLRB1 KLRK1 KXD1 LACTB LAG3 LAP3 LAPTM4B LAPTM5 LAT2 LAX1 LCK LCP1 LGMN LIF LITAF LMO4 LRG1 LTA LTB LYSMD3 LZTFL1 MAF MAN1C1 MAN2A2 MANF MAP2K1 MAP2K2 MAP3K8 MATK MCOLN2 MFAP5 MFNG MGST1 MIF MILR1 MKNK1 MMD MOB3C MORF4L2 MRPL51 MRPS23 MT-ATP6 MT-CO1 MT-CO2 MT-CO3 MT-CYB MT-ND1 MT-ND2 MT-ND3 MT-ND4 MT-ND4L MT-ND5 MX2 MYD88 NAA20 NAF1 NANS NAP1L1 NAPEPLD NAPSA NBL1 NCALD NCK2 NCOA7 NDFIP2 NDUFB2 NDUFC2 NECAP2 NEK6 NFATC2 NFKB1 NFKB2 NFKBIA NFKBIB NFKBID NFKBIE NFKBIZ NGLY1 NIBAN1 NICOL1 NKG7 NLRP3 NME1 NOP53 NPFF NR1D1 NR1D2 NR4A1 NR4A2 NR4A3 NRIP1 NSFL1C NT5E NUCKS1 NUDC OAS2 P2RY1 P2RY10 P2RY14 PABPC1 PACC1 PARD3B PARM1 PCNA PDCD4 PDE4B PDGFA PELI1 PFN1 PGRMC1 PHACTR1 PIK3R1 PIM1 PKIB PKM PLAC8 PLEKHA1 PLVAP PLXNC1 PNPLA8 POC1A POMP PPP1CC PPP1R12C PPP1R18 PRAM1 PRDM1 PRDX2 PRDX6 PRF1 PRKAR1A PRMT1 PRXL2A PSMA4 PSMB4 PTGDR2 PTGER2 PTK2B PTMA PTPN12 PTPN7 PTPN9 PTPRC PTPRCAP PVRIG RAB12 RAB19 RAB21 RAB32 RAB8A RACK1 RANBP1 RAP1B RASA1 RASGEF1A RASL11A RASSF9 RBPMS RDX REL RESF1 RGCC RGS1 RGS10 RGS16 RGS2 RGS9 RIN3 RNF144B RORA RORC RP2 RPIA RPL10 RPL10A RPL11 RPL17-C18orf32 RPL22 RPL23 RPL26 RPL3 RPL34 RPL35 RPL37 RPL39 RPL5 RPL6 RPL7 RPL7A RPL9 RPLP0 RPLP2 RPS10-NUDT3 RPS11 RPS12 RPS13 RPS14 RPS15 RPS16 RPS17 RPS18 RPS20 RPS21 RPS23 RPS26 RPS27 RPS3A RPS4X RPS5 RPS6 RPS9 RPSA RRBP1 RSAD2 RTRAF S100A10 S100A11 S100A4 S100A6 SAMD9 SAMSN1 SARAF SAT1 SCG5 SCIN SCN9A SDC1 SDF2L1 SDHB SELENOS SELL SERHL2 SERINC5 SERP1 SERPINB1 SERPINF1 SETX SFT2D1 SGK1 SH2D2A SH3KBP1 SIAH2 SIT1 SLA SLAMF7 SLC11A2 SLC25A5 SLC25A6 SLC7A8 SLC8A1 SMC4 SMIM3 SMPD1 SMPDL3A SMURF2 SNRPF SNX10 SNX9 SORD SPC24 SPOCK2 SPRY1 SPTBN1 SRGN SRP14 SRRM1 SRSF6 SSR1 SSR2 SSR3 ST3GAL5 ST6GALNAC4 STAP1 STAT1 STING1 STX11 SUCLG1 SULT1C4 SUPT3H SURF4 SUSD6 SV2C SYK TAC3 TAGAP TALDO1 TBXAS1 TCEA2 TCF7 TESC TESK2 TGFB3 TIMM9 TIMP1 TKT TLE1 TMED7 TMEM123 TMEM165 TMEM50A TMEM59 TMIGD2 TMSB10 TMX4 TNF TNFAIP3 TNFAIP8 TNFRSF1B TNFRSF6B TNFRSF9 TNFSF13B TOB2 TOP2A TPM4 TPT1 TRAT1 TRIB2 TSPAN13 TSPO TTYH3 TUBA4A TUBB UBB UBE2G1 UBL3 UBXN11 UQCRQ UTP6 VIM VMP1 VPS25 WSB1 XBP1 XCL1 YAP1 YPEL3 YWHAH ZAP70 ZC3H12A ZCRB1 ZFAND5 ZFP36L1 ZFP36L2

Column: LSA-2022-01442_TableS2.xlsx-cluster_DGE-gene
Genes (659): ABLIM1 ACADM ACOT7 ACP1 ACTB ACTG1 ACYP1 ADH5 AHCY AHR AKIP1 AKR1B1 ALYREF ANXA2 AOAH AP2S1 ARF6 ARHGDIA ARL6IP1 ARL6IP6 ARPC5 ARRDC3 ASF1B ASPM ATAD2 ATAD5 ATF3 ATF4 ATP2B1 ATP5F1A ATP5MC1 ATP5MC3 ATP5MK ATP5PB ATP5PF AURKB B2M BATF BAZ1A BBS7 BCAS2 BCL2L1 BCL2L11 BID BIRC5 BST2 BTG1 BTG2 BUB1 BUB3 C1orf21 CAB39L CACYBP CALM3 CAMK4 CAPZA2 CARHSP1 CBX5 CCDC167 CCDC34 CCL5 CCNB1 CCNB2 CCND3 CCR7 CCR9 CCT2 CCT3 CCT5 CCT8 CD2 CD200 CD247 CD37 CD3D CD3E CD3G CD5 CD52 CD63 CD69 CD74 CD8A CD9 CD99 CDC20 CDC42SE2 CDC45 CDCA3 CDCA5 CDCA8 CDK2 CDK2AP1 CDK4 CDKN2C CDKN3 CDT1 CENPA CENPE CENPF CENPH CENPM CENPN CENPS CENPU CENPW CEP55 CFL1 CFLAR CHCHD3 CHCHD5 CISD2 CITED2 CKAP2 CKAP5 CKS1B CKS2 CLSPN CLTA COA3 COMMD3 CORO1A COTL1 COX17 COX5A COX5B COX7A2 COX7B COX8A COXFA4L3 CREM CRTAM CSRP1 CST7 CTLA4 CTSB CTSC CTSW CXCR3 CXCR4 CXCR5 CXCR6 CYCS DAPP1 DARS1 DBI DDIT4 DDX39A DDX5 DGKZ DHRS3 DHX15 DLGAP5 DNAJA1 DNAJB1 DNAJB4 DNAJC9 DNMT1 DUSP1 DUSP5 DUT DYNLL1 DYNLT1 EIF1 EIF1B EIF2S1 EIF2S2 EIF3I EIF4A1 EIF4A2 ELF1 ELL2 ELOC EMB ENO1 ERH EXOC6 EZH2 EZR FABP3 FANCI FAS FBL FBXO39 FBXO5 FKBP11 FKBP5 FLNA FLT3LG FOS FOXP3 FURIN FUT8 FYB1 GADD45A GAPDH GDI2 GGNBP2 GINS2 GLA GLIPR1 GLIPR2 GLRX3 GMNN GNG2 GON7 GPD1 GPR171 GPR174 GPR183 GPR34 GPSM3 GPX1 GPX3 GPX4 GRAMD2B GSPT2 GTF2H5 GYPC GZMB GZMK H1-3 H1-4 H2AC11 H2AC20 H2AC4 H2AZ1 H2AZ2 H3-3B HDAC2 HDGF HELLS HERC5 HES1 HES6 HIF1A HIKESHI HINT1 HMGA1 HMGB2 HMGN2 HMGN3 HMMR HNRNPA1 HNRNPC HNRNPD HNRNPH1 HNRNPR HSD11B1L HSPA5 HSPA8 HSPB1 HSPD1 HSPE1 ICA1 ICOS ID2 ID3 IDH2 IFI30 IFI6 IFITM3 IFNGR1 IFRD1 IGFBP2 IKZF2 IKZF3 IL10 IL18R1 IL21R IL22 IL4R IL6R IL6ST IL7R ILF2 IMP4 INPP1 INSIG1 IRF3 IRF8 ISG15 ISG20 ITGB2 ITGB7 ITM2A ITM2B JAML JARID2 JOSD1 KDM6B KIF11 KIF15 KIF20A KIF20B KIF22 KIF2C KIF4A KIFC1 KNSTRN KPNA2 KPNB1 LAG3 LAPTM5 LAT LAX1 LBH LBR LCK LDLRAD4 LGMN LMNB1 LMO4 LRRC1 LSM2 LSM3 LSM6 LSM8 LTB LY9 LY96 LYAR LYSMD2 MAD2L1 MALT1 MANF MAX MCM2 MCM3 MCM4 MCM5 MCM6 MCM7 MDFIC MDH1 MDH2 METTL8 MICOS10 MIS18A MND1 MOB3A MRPL11 MRPL18 MRPL20 MRPL51 MRPS12 MRPS25 MSH6 MSMO1 MT-CO1 MT-CYB MT-ND1 MT-ND3 MT-ND4 MTFR2 MTHFD1 MX2 MXD3 MYBL2 NAB1 NAF1 NANS NAP1L1 NASP NCALD NCAPD2 NCAPD3 NCAPG NCAPH NCK1 NCOA7 NDC80 NDFIP1 NDFIP2 NDUFA1 NDUFA10 NDUFA8 NDUFB10 NDUFB11 NDUFB6 NDUFC1 NDUFC2 NDUFS8 NDUFV2 NEK2 NFKBIB NKG7 NME1 NME2 NOLC1 NONO NPM1 NPM3 NT5C NUCKS1 NUDC NUDT21 NUF2 NXT2 OAS2 OCIAD1 ORC1 ORC6 OSTF1 PARP1 PARP12 PARP8 PBK PCLAF PCNA PDCD1 PDCD5 PDE4B PDE4D PECAM1 PELI1 PEPD PFKP PFN1 PHACTR2 PHB1 PHB2 PHF5A PHKG2 PHLDA2 PHTF1 PIK3R1 PIM1 PIMREG PITHD1 PKIG PKM PLAAT3 PLAC8 PLAGL2 PLEKHA1 PLGRKT PLIN2 PLP2 PMAIP1 PNISR PNP PNRC1 PNRC2 POC1A POLE4 POMP POU2AF1 PPID PPIH PPIL1 PPIL4 PPP1R15A PRDM1 PRDX2 PRDX3 PSIP1 PSMA4 PSMA7 PSMB1 PSMB2 PSMB4 PSMB7 PSMB8 PTBP1 PTGER4 PTMA PTPN18 PTPRC PTPRCAP RAB11A RAB12 RAB27A RABEP1 RAC2 RACGAP1 RACK1 RAD21 RAD23A RAD51AP1 RAE1 RALA RALY RAN RANBP1 RAP1A RBM17 RBM38 RBM39 RBMX REL RFC2 RFC3 RFC4 RFC5 RFESD RGCC RHOA RIN3 RNASEH2B RNASEH2C RNF19A RNPS1 RORA RPA2 RPA3 RPIA RPL10 RPL23 RPL37 RPLP0 RPS14 RPS20 RPS27 RPSA RSAD2 RSBN1L RSRC2 RUNX3 S100A11 S100A4 S1PR1 SAMD11 SAMSN1 SARNP SAT1 SCML4 SDF4 SEC11A SEC62 SELENOH SELENOS SERHL2 SERPINB1 SERPINB9 SERPINF1 SGO1 SGO2 SH2D1A SH3BGRL3 SHCBP1 SIVA1 SKA2 SLC11A2 SLC1A5 SLC25A5 SLC25A6 SLIRP SMARCB1 SMC1A SMC2 SMC3 SMC4 SMIM3 SNRNP40 SNRPA1 SNRPC SNRPD1 SNRPD3 SNRPE SNRPF SNRPN SOD1 SPC24 SPCS1 SPTSSA SQLE SRGN SRSF2 SRSF5 SRSF7 SS18L2 SSR2 SSR4 SSRP1 STMN1 STX11 SUGT1 SUMO2 TCEA1 TCF19 TCF7 TCP1 TENT5C TFDP1 THYN1 TIGIT TIMP1 TK1 TMEM134 TMEM258 TMEM263 TMEM71 TMPO TMSB10 TNF TNFAIP3 TNFAIP8 TNFRSF1B TNFSF8 TNIP3 TOP2A TOPBP1 TOX TPI1 TPM3 TPM4 TPR TPT1 TPX2 TRA2A TRA2B TRAF3IP3 TRAF4 TRAM1 TRAT1 TRIB1 TRPS1 TSPO TUBA1B TUBA4A TUBB TUBB4B TYMS UBALD2 UBB UBC UBE2C UBE2L6 UBE2S UBE2T UBL3 UCHL3 UCHL5 UGCG UHRF1 UMAD1 UQCR10 UQCRC2 UQCRQ USP1 UTRN VIM VMP1 VPS37B VRK1 WDR1 YEATS4 YWHAB YWHAH YWHAQ ZC3H12D ZFP36 ZFP36L1 ZFP36L2 ZNF207 ZNF367 ZNRF1 ZWILCH
